Gene lists read by software from the paper's tables and supplementary files (Rummagene). Names were converted to human gene symbols, whatever the organism studied; row order is not kept.

Genes (42): AAAS, ALDH8A1, ANP32E, APOD, APOM, BCKDHB, CBFA2T3, CBL, CBR1, CD2, CDC25A, CDK2, CHRNA1, CLU, CMPK2, CSF3, DUT, EIF4A1, FAH, FANCC, FCN1, FOS, GCLM, GSN, HMGCS1, JMJD6, LAMC2, NDUFA7, PAPSS2, PCSK4, PLOD2, PPARG, PRDX1, PRKAB1, PROP1, PSME1, RIPK2, SPP1, STEAP4, TIMP1, TIMP3, UNG
Column: 12967_2021_2834_MOESM6_ESM.txt--Unnamed_58

Genes (41): ACLY, ALDH2, AURKA, BMP2, CCL5, CD9, DMAC2L, EIF2S1, EXT1, F2RL2, FBXO7, FH, GLDC, GOT1, GPR132, GRHPR, GUCY1A1, GZMK, IDI1, IL13, LEF1, LGALS7, MPHOSPH10, NASP, NET1, NFKBIE, NR3C2, NRAP, PLAAT3, POLR1H, PSMA4, QSOX1, SAMD9L, SFN, SSPN, STOM, TFF3, TOR1AIP2, TRIP13, TSPAN8, WARS1
Column: 12967_2021_2834_MOESM6_ESM.txt--Unnamed_59

Genes (41): ABCA6, ACOT2, BMPR1B, CASP1, CD9, CMKLR1, COL3A1, CTNNA1, CXCL3, DST, EPSTI1, F3, FAS, H1-0, H2AX, HRAS, HSD11B1, IFNGR1, IL4R, LRPPRC, ME2, MLLT10, NDUFV2, NR4A3, PDGFB, PRKCB, RFC4, RPS3, RTP4, SERPINE1, SLC29A2, SLC7A5, SOCS1, SRP19, STAG1, STX5, TATDN2, TGFBRAP1, TIMP3, TPI1, UGCG
Column: 12967_2021_2834_MOESM6_ESM.txt--Unnamed_60

Genes (41): AMPH, CCND1, CCND3, CD99, CFH, CLU, ELOVL6, FASLG, G0S2, GINS2, GNA14, GPX1, HEBP1, HMMR, ITPA, KCNH1, MVP, NAT1, NFKBIZ, NLRP3, NOS1, OXA1L, PDK2, PDK3, PHLDA1, PLK2, PTPN2, RABGAP1, RETSAT, SCRN1, SERPINA5, SLC35B1, SLC5A6, SNRPG, SPAG4, STARD4, TGFB1, TMEM176B, UBA7, VCAM1, XPOT
Column: 12967_2021_2834_MOESM6_ESM.txt--Unnamed_61

Genes (41): ABCC8, ADGRA2, ANKZF1, ART3, ASNS, BCL10, CASP1, CASP10, CCN1, CTNNB1, CYB5R1, DCC, E2F8, EIF4E, FADS1, FBXO5, FLNB, FSCN1, GJA5, HBD, IER5, IL15RA, IL4R, IMPA2, IQGAP2, JAGN1, KARS1, LSM4, MAP3K8, MDH2, MIOS, NDUFC1, P4HA2, PARP14, PHB2, POM121, PREP, PSME2, SEC31A, SLC22A5, TLR6
Column: 12967_2021_2834_MOESM6_ESM.txt--Unnamed_62

Genes (41): ADORA2B, ARAP3, B2M, BRCA1, BRF2, CA2, CCNB2, CHAC1, CITED2, CLN6, CLTC, COL16A1, DHCR7, EDIL3, EPHX2, GAPDHS, HSP90AA1, IGF2R, ITGA4, LAPTM5, LRP1, LTA4H, MXD1, MYF6, NUDT4, PECR, PF4, POLQ, PSMD14, RAB4A, RCHY1, RRAD, SNCB, SSB, TMEM97, TNFAIP2, TNFSF9, UGP2, UQCR11, VAMP7, WFS1
Column: 12967_2021_2834_MOESM6_ESM.txt--Unnamed_63

Genes (41): ALDOB, BCKDHB, CALD1, CAT, CD37, CD38, CDC25B, COL1A2, COL2A1, CSF2, CTSD, EIF4H, ENO2, EZH2, FBXO9, FGD4, GCH1, GEM, GNAI2, GP9, IDH3G, IFITM2, LPIN2, MYBL2, MYH2, MYOF, NDUFA5, NIBAN1, NPHP1, PCNA, PEX12, POLE3, PSMA4, PTGES, RFC5, SCAMP3, SLC26A2, STC2, TGFB2, TRIM5, TSC2
Column: 12967_2021_2834_MOESM6_ESM.txt--Unnamed_64

Genes (40): ABR, ACSL4, AIFM3, AP2B1, C1S, CAB39L, CAT, CD79A, CDH1, CLGN, CS, DUSP14, FAH, FGF22, GADD45A, GOT2, GPX3, IL6, INSIG1, JUN, MAGEE1, MAPK12, OLR1, PDIA5, PDK3, PLSCR1, POLD1, PPA1, RAD21, RAD23A, RPS27L, S100A9, SAC3D1, SMS, SRSF3, STC2, TGFBI, UGT2B17, UROS, WWC1
Column: 12967_2021_2834_MOESM6_ESM.txt--Unnamed_65

Genes (39): ATP6V1G1, CCN5, CCT4, CD38, CIDEA, CLP1, CPAP, CTSK, CTSZ, CXCL10, CYP2S1, ELMOD3, EMP2, ERRFI1, EXT2, FBLN1, FYN, GNMT, HPRT1, IDH2, INHBB, LAP3, MAST2, NABP1, NPY4R, PALS1, PGAM2, PLAUR, PPP1CA, PTGER2, RAB22A, RACGAP1, RB1, SOCS1, STMN1, WAS, YKT6, YWHAH, ZMIZ1
Column: 12967_2021_2834_MOESM6_ESM.txt--Unnamed_66

Genes (41): ABCA9, ABCC5, ACAA1, ACVRL1, AP3B1, ATP5PB, AURKA, BRPF3, CASP1, CKS1B, CSF3R, DLK2, DUSP3, ELANE, ENO3, GDA, ITGAE, JUP, LAMP3, LDHA, LSM1, MTOR, MYC, MYOG, NCK1, NME4, ORM1, OVOL2, PLK2, PPP1R15A, PPP3R1, RAP1GAP, SEMA3B, SGCB, SGK1, SLC25A13, SUV39H1, TFDP1, TMCC2, WDR37, ZNF639
Column: 12967_2021_2834_MOESM6_ESM.txt--Unnamed_67

Genes (41): ACSL5, ACTN2, BHLHE40, BLVRA, CASP9, CDKN3, CENPF, CLCN2, CRYZ, DLG5, ECM1, EIF2S2, FBP1, GBP4, GNAI1, HCCS, HGF, HMGCR, HMMR, HSP90B1, ICAM1, IL1B, ITPK1, KPNA2, MERTK, MUC1, MYC, MYH4, PIM1, PLAT, PNRC1, POLH, PRIM1, PRIM2, RETSAT, SDAD1, SOD2, SPI1, TPD52, WNT16, ZMIZ1
Column: 12967_2021_2834_MOESM6_ESM.txt--Unnamed_68

Genes (41): ABCA2, AEBP1, AGO2, APOC1, ATP6V1H, CDA, CDK4, CLU, E2F1, EGR2, EIF4A2, ESRRA, GAPDH, GATA1, GYPC, HADHB, HMOX1, HPGD, IL4, INSIG1, KIF20B, LAMA2, LONP2, MAP3K7, MAPKAPK2, MSH2, NCOA7, PDK3, PMP22, RAB40C, RBP4, RDH16, RELA, SLC35B2, SLC6A14, SOX3, TMEM164, TNFRSF21, VPS28, WARS1, ZNRF4
Column: 12967_2021_2834_MOESM6_ESM.txt--Unnamed_69

Genes (41): AGFG1, ANKH, ARL3, ATF3, ATP5PD, ATXN2, CDKN3, CDON, CHAF1A, CHPT1, CRIP2, CXCR4, DHCR24, DHFR, EIF4E, ERCC5, FDPS, FSTL3, GBF1, GCKR, HBEGF, HIBCH, IL15, INMT, ITGB1BP2, LAYN, LY96, MT3, PGF, PIK3R5, PSME1, RBM38, SNRPD3, SOCS3, SOD2, STAT2, TMEM140, TNFAIP6, TNFRSF21, TSG101, WASF2
Column: 12967_2021_2834_MOESM6_ESM.txt--Unnamed_70

Genes (41): ABCA8, ALB, ATAD2, CASP7, CD74, CDA, CDH13, CTSS, DHCR7, FLT4, GAPDHS, GNAI3, GPC4, GRB2, IARS1, IL7R, ISG20, KLK10, KLK8, KRT18, LGALS3, MED13L, MEF2C, MYH10, NFIL3, NOLC1, NT5E, PDHA1, PFN1, PIK3R3, PPP1R2, PRDX2, PSMD1, SLA, SLC12A3, SLC2A6, SNAP91, SUCLG1, TPM2, UGDH, USP11
Column: 12967_2021_2834_MOESM6_ESM.txt--Unnamed_71

Genes (41): ALCAM, CAV2, CD47, CENPE, CHST2, CNN2, DDIT3, DDX10, ECD, EGFR, ELOVL5, FADS1, FLT3LG, GMPR, GSPT1, GSTZ1, IL18, IMMT, INHBA, IRF1, IRF2, LUM, MTHFD1, NDUFA8, NOS1, NOTCH2, PFKM, PRSS36, PSMG1, PTGER4, RACK1, RHOB, RNF123, RPA1, SEMA3B, SERPINC1, SPON1, SRF, STAT5A, TAF1C, YBX2
Column: 12967_2021_2834_MOESM6_ESM.txt--Unnamed_72

Genes (41): ADH7, ANXA1, ATP1A1, BMP2, BUB3, CCND2, CHFR, CKM, CNN3, CYTH2, DAB2, DIO1, DLD, DNTT, DUSP5, FABP5, GABBR1, GEMIN4, GNE, GOT2, IDH3B, ITGA7, KRT18, LMNA, MINPP1, PFN1, PLA2G12A, PRF1, PSMA3, RAPGEFL1, RET, SLC38A2, STMN1, STS, SYNJ2, TAOK2, TARBP2, TGFB1, TMEM45A, TRIM14, UCHL5
Column: 12967_2021_2834_MOESM6_ESM.txt--Unnamed_73

Genes (41): AMIGO2, B4GALT2, BCAN, BNIP3, CD82, CPB1, CSF2, DHRS1, EMP3, FCGR1A, FUCA1, GADD45B, GZMB, HMGCS1, IGFBP7, IL12RB1, ITIH1, JAK2, MAPK10, MDH1, MID1, MRAP, OPA1, PABPC4, PDLIM3, PLEK2, POLH, PROCR, RXRA, S100A11, SERPINB2, SLC16A1, SMAD7, SMARCC1, SMC1A, TARS1, TIPIN, TNP2, TNS1, TRAF1, YKT6
Column: 12967_2021_2834_MOESM6_ESM.txt--Unnamed_74

Genes (41): ALDH18A1, ARID5B, ATF3, BASP1, CACNA1H, CALR, CCT5, CDK2, CETN2, CPEB2, CRAT, CTSE, EPCAM, EZH2, FDXR, FUT8, H2AC25, IGF2, IL2RA, IL7, ILF3, INSIG1, ITGB1BP1, KLC1, LCLAT1, LCP2, MAGIX, MAP1B, MARCHF1, MDK, NFIL3, PLIN2, PRSS23, RNF4, SLC25A11, SLC26A2, TJP3, TK1, TNFSF9, VNN1, ZW10
Column: 12967_2021_2834_MOESM6_ESM.txt--Unnamed_75

Genes (40): ARHGDIG, ATP5ME, CAV1, CDC14B, CDC7, CDCA8, CNDP2, CYC1, DDIT4, DMTN, DNAJA1, ETFDH, FBN1, GALC, GSN, HBZ, IFI30, IFNB1, IL3RA, INPPL1, ITGA5, MARK4, MIOX, NMUR1, NR1H4, POLD1, PRPS2, PTPN11, SERPINE1, SIAH1, SLC22A5, SLC26A2, SOCS1, SOCS3, SQLE, TENT4A, THEM4, TP63, TTR, ZEB1
Column: 12967_2021_2834_MOESM6_ESM.txt--Unnamed_76

Genes (40): ACP1, ADAM10, ALDH2, AMPD3, ARL4A, ARL8A, CACNG1, CALML5, CANT1, CASP5, CD36, CDKN2A, CLDN6, CYFIP1, ESPL1, FCMR, HDGF, HSPA4L, HSPA9, IGFBP5, IL12RB1, IL2RB, INCENP, IRF2, ITPK1, JAK2, KLF1, MGP, MST1, PDHB, PTEN, RETSAT, RIT1, SLC25A19, SLC6A6, SNAP25, SULT1A1, TNFAIP8, TRIB1, VCAN
Column: 12967_2021_2834_MOESM6_ESM.txt--Unnamed_77

Genes (39): ACE, ARPC2, ATP5MF, BCL2, CCR1, CDK7, CEP57, CHKA, CKS1B, CSF1, DYRK1A, ECI2, EPHX1, F3, FETUB, GPC3, HLA-DMA, IFI30, IRF1, KRT1, MKNK2, NCAPD2, PCP4, PDE4B, PPFIA4, PRPF31, RAB5A, RNF11, SEC11A, SLC12A2, SLC29A1, SMAD7, STAT4, SULT2B1, TIPARP, TLR1, VEGFA, XPO7, XRCC5
Column: 12967_2021_2834_MOESM6_ESM.txt--Unnamed_78

Genes (40): ABHD4, ALDOA, B3GALT6, BCAR3, BRAF, CCT2, CD7, CNTFR, CPQ, CROT, CXCL1, CYP1A1, CYP51A1, DGCR8, EIF4A3, EXO1, FGL2, GOLGA4, GPD1L, IL15, KLF7, LPAR1, MB, MKRN1, MTHFR, NDST1, NDUFB7, NEK7, PAPSS2, PARP12, PPP2R1B, PRRX1, RANBP1, RELA, RXRG, SDHD, SNX24, SOD1, SRC, UXT
Column: 12967_2021_2834_MOESM6_ESM.txt--Unnamed_79

Genes (40): ABCB11, ACSL5, ACTN1, ALDH1A1, ARHGAP4, ATP6V1F, BIRC2, C3AR1, CAB39L, CDK5R1, CNP, CTSE, FGL2, GAD1, H2AJ, H2AZ1, HLA-DOB, HSPA5, IDH2, IRAK2, IRS2, KARS1, LCK, MRE11, NAB2, PBX2, PLA2G2A, POP4, PRNP, PTK2, RAD51, SEC24D, SMOX, SPHK1, SPOP, SULT1A1, TFAP2C, TNFAIP6, VDAC3, WNT5A
Column: 12967_2021_2834_MOESM6_ESM.txt--Unnamed_80

Genes (40): AKR1C2, AP1G1, ARPC3, ATOX1, CD8A, CDC42EP4, CDO1, CXCL6, CXCL9, DDT, DEK, EEF1AKMT1, EEIG1, ENO1, ENO2, ERO1A, F3, HSDL2, ITGB3, KIF4A, MAPK14, ME1, MTX2, MYOT, PEX11G, POMC, RIPK2, RPS6KA3, SAP30, SCHIP1, SDC1, SURF1, TENT5A, TFDP1, TFDP2, TRAF1, TRAF4, TRIM26, TTC39A, UGT2B17
Column: 12967_2021_2834_MOESM6_ESM.txt--Unnamed_81

Genes (40): ADORA2B, ALDOA, BCL2, CADM1, CAPN5, CCND1, CD44, CEBPG, CELSR2, CTSF, EIF4G2, ERBB2, GAA, GJA1, HMGCS1, HMOX1, ICAM1, IDI1, IFT88, IL4R, LITAF, LMNB1, MAP4K2, MAPK1, MEF2D, MMP14, MXI1, PIK3CA, PITX2, PLOD2, PNP, PUS1, SASS6, SDHB, SLCO1A2, TKFC, TLR8, TSC22D1, VCAM1, VDAC3
Column: 12967_2021_2834_MOESM6_ESM.txt--Unnamed_82

Genes (40): ADA, ALDH1A1, BAG3, CCL4, CD151, CD274, CMTR1, CSRP1, CYB5B, GOSR2, GRK5, HBB, ID2, IER3, IER5, IGF1, IL7, ITGAV, KIF22, KLK7, KPNB1, LATS1, LSR, MDH1, NCK1, NPTXR, P2RX7, PCOLCE, PDLIM5, PRSS23, PTEN, SDC4, SDHC, SERPINA6, SMTN, TKTL1, TMPRSS6, TNFAIP6, UGP2, XPOT
Column: 12967_2021_2834_MOESM6_ESM.txt--Unnamed_83

Genes (40): ATP5MC2, BCL2L10, CACNA2D2, CALB2, CD1D, CD44, CD47, CDKN1A, CIITA, CLN8, CPM, CXCL11, DUSP1, EIF2S3, GREM1, GZMB, IL2RG, JPT1, KDELR3, KLKB1, MIF, MOSPD1, NCS1, NEK2, NME3, OLFM1, OPHN1, RPS6KA3, SHMT2, SLC11A2, SLC27A1, SRM, SSR3, STBD1, SULT1B1, TAX1BP3, THNSL2, TMEM100, TMEM50A, UNG
Column: 12967_2021_2834_MOESM6_ESM.txt--Unnamed_84

Genes (40): ADAMTS1, BCKDHA, CA2, CCL7, CD2, CEBPB, CHRNG, CNP, CNTN1, CSF1, DCPS, GAA, GABARAPL1, GCDH, GTF3C5, IER3, IMMT, INHBA, ITGB1, LBR, LPAR6, MSRB2, NAMPT, NANP, NR1I2, PFN1, PLAUR, RAPGEFL1, RCE1, RDH11, SELL, SLC25A37, SMC1A, STAM, STAM2, TSC22D1, TXNRD1, UBA2, VLDLR, WASL
Column: 12967_2021_2834_MOESM6_ESM.txt--Unnamed_85

Genes (40): ABCA1, AMACR, ASB13, ASCL1, C3, CALM1, CAV1, CCNE1, CNOT2, COL5A3, CTBP1, FASLG, G6PD, GADD45G, GC, GCH1, GPD2, GRINA, H1-6, HUS1, IL11, KPNB1, LTB, MAP3K11, MDH2, MOV10, NCOA4, NR4A2, NT5C, P2RY2, PKLR, PLAU, RGS16, SELP, SLC30A1, TFPI2, TMBIM6, TPD52L1, TSPAN4, ZNF292
Column: 12967_2021_2834_MOESM6_ESM.txt--Unnamed_86

Genes (40): ABCA1, ABCA4, ABCB6, ACOX2, AK1, AKAP12, ALDH3A1, BID, CASP8, CBX8, CD36, CD40LG, CDCA3, COL11A1, DOCK9, GMCL1, GPR18, HRAS, HSD11B2, HSPB2, HYCC2, IGFBP1, IL17RB, KIF20B, LEP, MMP2, MMP3, MYC, NHERF1, NOD1, PSMA7, RHOB, SHC1, SLC25A3, SNAP23, SOS1, STAB1, STC2, TIPARP, VCAN
Column: 12967_2021_2834_MOESM6_ESM.txt--Unnamed_87

Genes (39): ABCA3, ABL1, ADCY6, ASF1B, ATP6V1D, CD36, CDC42BPA, CDH8, CES1, CISH, DAPP1, FFAR2, FPR1, GTF2H1, HTRA1, IL2RA, KRT13, KYNU, MEP1A, MTNR1A, PLAUR, POLG2, PTH1R, RAB1A, SCD, SCN1B, SGCA, SLC22A5, SLC35B2, SLC6A8, SOD1, SPCS3, TNFRSF9, TOP1, TPST1, TRA2B, TTR, TXNIP, VDAC2
Column: 12967_2021_2834_MOESM6_ESM.txt--Unnamed_88

Genes (38): ATP1A3, BDKRB2, CAVIN3, CDK13, COX5A, EBP, ELOVL6, ERCC3, FGF2, FRK, GLA, GP1BA, GP2, H2AX, HCLS1, HELZ2, IL6ST, NLRP3, ODC1, PDHB, PDS5B, PGM2, POLA2, PROK2, PTBP2, PTK2B, RASGRP1, RFC4, SGK1, SHMT2, SLC23A1, SLC25A28, TAP1, TFRC, TIAM1, UBE2D3, VDAC2, ZFP36L1
Column: 12967_2021_2834_MOESM6_ESM.txt--Unnamed_89

Genes (39): ACADM, APOA1, APRT, ATP6V1B1, ATXN1, CAB39, CCN5, CCND3, CD207, CDK6, COX7A1, DBF4, DHRS2, EPB41L2, GNAI3, GYS1, HYAL2, IGF1R, KIF1B, LTC4S, NAP1L2, NUDT12, PA2G4, PLAT, PNO1, PSME2, PTGES, RCL1, SDC1, SELL, SFMBT1, SLC1A4, SNTB1, SRSF1, TDO2, TIMELESS, TMEM176B, TNIP1, USP14
Column: 12967_2021_2834_MOESM6_ESM.txt--Unnamed_90

Genes (39): ABCA1, ADORA2B, ADRM1, AKAP12, AP2M1, AQP3, CCR8, COL4A2, COX7A2L, EIF3A, ERCC8, FASN, FOSB, GADD45A, GSTT2, HELLS, IFNGR1, ITSN1, LARGE1, LCP2, MYL9, NAMPT, PCBP1, PERP, PIK3R3, PRKAR2A, PTCH1, RPS14, SERPINA1, SERPING1, SPARCL1, STIL, STX12, SULT2B1, TACR1, TKTL1, TOP1, TRAFD1, WRAP73
Column: 12967_2021_2834_MOESM6_ESM.txt--Unnamed_91

Genes (39): ABL1, ACTR3, APP, BATF2, BHLHE40, CCL5, CD63, CRABP2, ENO3, EPOR, FOSL2, GP1BA, H1-0, HNRNPA1, IMPDH2, KCNK15, MAP3K7, MEST, MGAT1, NBN, NOCT, NPM1, OPN3, PAOX, PLAT, PLG, PLXNB2, RAP2B, RMDN3, SHROOM1, SIT1, SLC7A1, SPEG, TF, TGFA, TIMM17A, TTK, UBE2S, ZBTB16
Column: 12967_2021_2834_MOESM6_ESM.txt--Unnamed_92

Genes (39): ADRA1B, ATP6V1E1, BRCA1, CCNA2, CD81, CDKN1A, CHST2, CNOT6, COL3A1, COQ8A, CRABP1, CTF1, DMC1, DTYMK, HMOX1, HSD17B14, IFNAR2, KIF2A, KRT13, LDLR, LRRC15, MTCH2, NCK2, NKX2-5, PEF1, PNRC1, POLB, PRKAG1, PRKDC, PRKN, PSME1, RIPK2, RNF31, S100A4, SCG3, SLC67A1, TGIF2, TNRC6B, TOM1L1
Column: 12967_2021_2834_MOESM6_ESM.txt--Unnamed_93

Genes (39): ACSL6, ANO1, CCRL2, CDC27, CKS1B, COL15A1, CPA2, CSNK2B, CYBB, DIO2, DLGAP5, FOXC1, GNB4, GNG12, HDAC9, HSPB8, ID2, KCNMA1, MAFF, NCAPH, NDUFA3, PHKA2, PLXNB2, PPARA, PPAT, PPIA, RAN, ROCK1, RRAGD, SDCBP, SLC2A3, SOD2, SOWAHC, SPINT2, SSPN, SYK, TNFRSF11B, TOP2A, VAPA
Column: 12967_2021_2834_MOESM6_ESM.txt--Unnamed_94

Genes (39): ALDH3A1, ARFGAP3, BARD1, BCR, CADM2, CARTPT, CCND1, CD59, CD69, EIF3J, ELF3, EMP1, FURIN, GAPVD1, HEXIM1, IL36R, KCNH2, LCK, MEFV, NCAPH2, NUB1, PEBP1, PRKAA2, PSAT1, PSEN1, RBP1, SCGB1A1, SF3A3, SIRT2, SLC1A5, SLC25A6, STMN1, SYNE1, TIMP1, TRIM25, UBE2D3, UGDH, USP1, ZFP36
Column: 12967_2021_2834_MOESM6_ESM.txt--Unnamed_95

Genes (39): ACTA2, AGRN, ALOX15B, ATF1, ATF5, BPHL, CCNA1, CDKN1C, CHRM4, CLIC3, CMPK1, COMP, CXCL10, DAD1, DCN, EGFR, EIF4G1, ELOVL5, ERCC1, GALE, GSR, HBEGF, IDH3G, IGF1R, IL7R, LAP3, MGST3, MRPL23, OGFR, OLR1, ORC2, PROCR, RAB9A, RANBP9, REEP1, SLC23A2, SPAG5, TRAT1, XRCC6
Column: 12967_2021_2834_MOESM6_ESM.txt--Unnamed_96

Genes (39): ABHD6, ACADVL, ATG10, ATXN1, CACYBP, CAPN3, CCL22, CDC45, CELF2, CTSC, CX3CL1, DLG4, EDN2, EFEMP2, EFNA1, EPB41L2, HTR7, HTRA1, KLK11, MET, MVB12A, MYL12A, MYO1C, ODC1, PEX11A, POLD3, PREP, PSEN2, PSMA2, PSMA3, REEP6, SCARF1, SLC2A1, SLC30A10, SLC38A3, SPHK1, TOPBP1, UPF3B, YWHAZ
Column: 12967_2021_2834_MOESM6_ESM.txt--Unnamed_97

Genes (38): APBB1, CA6, CAT, CXCL2, DUT, EBI3, EDEM1, ELF1, ETFA, GCLM, GUK1, IDS, IL1R2, KLK8, LCT, MAFF, MATN2, MSRB1, MTA1, MYH10, NDUFA5, NOL8, ODC1, PABPC1, PHLDA2, PIN1, PLAC1, PODXL, RNF213, SCG5, SEPTIN9, SIRT2, SLC30A5, SOD2, SYNCRIP, UBE2I, XDH, YRDC
Column: 12967_2021_2834_MOESM6_ESM.txt--Unnamed_98

Genes (37): ABHD2, ATP6V1D, BCAM, BMF, CDKN1A, CYP39A1, DEF6, DLD, DMP1, EFEMP1, FABP6, FYB1, FZD4, HDAC2, HDAC9, IRS2, KATNA1, KLF4, KLHDC3, LRP1, LTA4H, MTREX, NEDD4, NEFH, NFKBIA, PCOLCE2, PELI1, PFKFB3, PPARD, PTPN21, SGCD, SYT11, TACC3, TIMM9, TNFRSF1A, TP53, XPO1
Column: 12967_2021_2834_MOESM6_ESM.txt--Unnamed_99

Genes (37): ABCB9, ADRM1, AKT1, BAG1, CCL5, CDSN, CFB, DRAM2, ELOVL5, EREG, HBZ, HCCS, IDH3A, IL1B, KCNQ2, KIF18B, KIF5B, LAMC1, LCK, LSM2, MAP7, PEG3, PF4, POLR3K, PRPF3, RORA, RXRG, SCARB1, SERPINE2, SFPQ, SORBS1, SP1, SRI, TES, TTC39B, TUBD1, ZFPM2
Column: 12967_2021_2834_MOESM6_ESM.txt--Unnamed_100

Genes (37): ACKR1, ANXA4, AR, B4GALT1, BUB1, CACNA1B, CD86, CDC25B, CELSR1, CPQ, CYP4F2, DCP1A, DCXR, DNAJB1, DUSP1, EPHX1, GPC1, JAG2, KRT18, LYN, MAPK13, MGST3, PA2G4, PHF3, RPS6KA3, SEC61A1, SEMA3B, SLC30A3, SLC7A2, TIMM8B, TIMP1, TM7SF2, TMPO, TPX2, VBP1, VIPR1, YRDC
Column: 12967_2021_2834_MOESM6_ESM.txt--Unnamed_101

Genes (36): ABI3BP, ACTN2, AP2S1, ATP1B3, ATP6AP1, BATF, BMP6, CCL17, CCND1, CCP110, CHST2, DLST, EFNA3, FGF2, IFIT1, IFNGR2, KIF3C, MIF, MMP15, MYL12B, NGF, PLAAT3, PML, POLA2, PSMA3, PSMA6, PSMD9, RETSAT, RPS19, SCAF8, SEMA3C, SEPTIN4, SRSF1, TGFB2, TNNT2, TXNIP
Column: 12967_2021_2834_MOESM6_ESM.txt--Unnamed_102

Genes (36): BRCA2, CNBP, CXCR4, CYFIP2, DRAM1, FEN1, FKBP1B, FMO1, FUCA1, GINS3, HLA-DQA1, IMP3, ISCA1, ITGB2, ITIH3, JAK2, LHX9, LIF, P4HA1, PGS1, PPP1R3C, PSMC3, RABIF, RAC2, RELA, RETN, SERPINA6, SFN, SHROOM2, SIRT6, SLC7A5, SQSTM1, TIMM13, TLR3, VAV2, VPS4B
Column: 12967_2021_2834_MOESM6_ESM.txt--Unnamed_103

Genes (36): ABCA3, ACACA, AK4, AOC3, APLNR, APOC1, BTG3, CDK2, CEL, CFB, CTCF, DPYSL4, EGF, FBN1, GCH1, GPR65, HRG, KDELR3, KRT1, LIPE, MPPED2, NOLC1, NPY5R, PDZK1IP1, PIAS3, PINK1, RPL18, SLIT3, SPCS1, STOM, TEAD4, TST, TUBGCP6, UQCRQ, WEE1, ZNF707
Column: 12967_2021_2834_MOESM6_ESM.txt--Unnamed_104

Genes (36): ABCB7, ACVR2A, BTC, C8G, CASQ1, CEBPA, DNAJA4, DSC1, EFHC1, ESR2, ESYT1, GADD45B, GCLC, H4C3, KDELR3, KNL1, LAMA1, MSH5, NUDT9, OSMR, PNP, PRKCD, RARA, SIGMAR1, SLBP, SLC1A4, SLC1A5, SMAD2, SPTAN1, SULT2B1, TALDO1, TARDBP, TIAM1, TSN, UROD, WARS1
Column: 12967_2021_2834_MOESM6_ESM.txt--Unnamed_105

Genes (35): APOC2, CCL7, CCNA1, CD14, CD34, CDK1, CHEK2, CLDN7, CPT1A, DPYSL4, DTNA, ESR1, GCH1, GHITM, ICAM4, IDH2, IFNGR2, IGF2R, IL10RA, ITGAM, KIF13B, KLF5, KMT5A, KYNU, NOLC1, NRP1, PAK4, PALLD, PDE6G, PMEPA1, PPP1R15A, TEX15, TOMM40, VDAC1, VEGFA
Column: 12967_2021_2834_MOESM6_ESM.txt--Unnamed_106

Genes (34): ADORA2B, ARFIP2, ATP5MG, BTG2, CCR2, CD69, CKAP4, CLPS, COL8A2, DGKH, DNAJC15, G0S2, GSPT1, ICAM4, IDI1, KMT5A, MOCOS, MRPS31, MXD1, MYOF, PDLIM7, PMM1, PSEN1, PTPN6, PTPRR, SERPINB2, SHE, SKIC3, SLC38A1, SLC6A6, SPC25, STIL, TYMS, VLDLR
Column: 12967_2021_2834_MOESM6_ESM.txt--Unnamed_107

Genes (34): ADD1, AK1, BARD1, BCAP31, BTG1, CCL20, CCN1, CCR4, CD44, CEBPG, CH25H, ENTPD7, EREG, FBN2, GADD45A, GPR183, HNRNPA2B1, HS3ST1, KNTC1, LTF, MICB, MSN, PARP2, PEA15, PHB2, PPIA, RAPGEF3, RBBP8, SPPL2A, TDO2, TRA2B, TRAFD1, TUBB2A, UBE2L6
Column: 12967_2021_2834_MOESM6_ESM.txt--Unnamed_108

Genes (34): ABCA5, ADD3, AGL, ARG1, ATP2B1, CAVIN1, CD44, CLSTN3, CPN1, DAB2, DCTPP1, DDB1, DECR1, DNAJC3, ETF1, FTCD, FUS, HOOK3, IGFBP2, IL4R, MAFF, MAPK11, MCL1, MIF, MMP9, MT2A, MYBL2, OLFML3, OSGIN1, TAGLN, TARS1, TNNI3, VEGFB, ZFP36
Column: 12967_2021_2834_MOESM6_ESM.txt--Unnamed_109

Genes (34): ACTC1, ADD2, ANKRA2, ATP2A2, CASP2, CAV1, CYP11B2, EGFR, EXOSC10, GFRA1, ITGA2, KCNIP2, MAGI2, ME1, NFX1, NR3C1, P2RX4, PCSK1N, PFKL, PFN2, PNPT1, RETN, RIT1, RPL6, SMC3, SOX9, SUCLA2, SUCLG2, SULT2B1, SUN2, TNFRSF1B, TROAP, UROD, VEGFA
Column: 12967_2021_2834_MOESM6_ESM.txt--Unnamed_110

Genes (34): ANXA4, BEST1, BMP2K, CCNF, CLDN16, COQ3, CPOX, CTH, DDIT4, DDT, DHX58, EEF2, FARP1, GATA1, GOT2, HBEGF, IDE, IL16, KLF4, KLF6, MAP2K3, MEF2A, MID1IP1, NBL1, PARP2, PCLO, RAC1, RAD52, RNASEH2A, SDC4, SOAT2, TENT4A, TOMM70, TRAF1
Column: 12967_2021_2834_MOESM6_ESM.txt--Unnamed_111

Genes (33): ACKR5, ADCY6, ANKRD2, BPGM, BTG1, BTG3, CD44, CDKN1A, CFP, COL1A1, CRB3, CUL3, DEK, DLAT, DLG1, DOCK10, DPP4, EXOC2, FABP1, GPC3, GPC4, HSD11B2, IDUA, KLF6, MMD, NABP1, PLCB2, PTGES3, RAD51C, SLC37A4, SMS, SVIL, TFCP2L1
Column: 12967_2021_2834_MOESM6_ESM.txt--Unnamed_112

Genes (33): ACP2, AKT2, ALDOA, ARL4A, ARL6IP1, ATP6V1H, BMP2, CASP6, CASP8, CBR3, CCN1, CENPM, CLCN3, COQ8A, CYP4B1, DLG4, FLNA, GADD45B, HR, ITGA2, ITGB4, MAPK14, NR0B2, PAIP1, PDCD1LG2, PSMA1, RAD17, SCHIP1, SCN1B, SH2B3, TGM2, WAS, WDR1
Column: 12967_2021_2834_MOESM6_ESM.txt--Unnamed_113

Genes (33): ABCD2, ACVR1B, ARHGAP10, BANF1, BTG2, CHRNA5, CXCL8, DDAH1, DEPTOR, DGUOK, E2F2, GLCE, H2BC12, H2BC3, HMGB2, HNF1A, HOMER2, HOPX, IFI30, ITGA10, ITGAL, LAMA2, NDUFB2, NTHL1, PPM1B, PSMC6, RABIF, RAD51C, TANK, THBS1, TLE4, TNFAIP3, TRIB3
Column: 12967_2021_2834_MOESM6_ESM.txt--Unnamed_114

Genes (32): ACE, ARAF, BAIAP2, BTG3, CA12, CBX5, CCL2, CDC42BPA, CIDEA, COPB2, CTPS1, CYP26B1, DENND2B, FDX1, FGF22, FYN, G6PC1, GLIPR1, GPR83, HAGH, HOXD11, HPN, IFIT2, INHBB, KLRD1, MYC, NPTX2, PDGFRB, PLPPR4, POLL, SRC, UFM1
Column: 12967_2021_2834_MOESM6_ESM.txt--Unnamed_115

Genes (32): AMD1, ANPEP, ARHGEF12, ARHGEF6, ATP6V1C1, ATRX, CAVIN1, CCNG1, DDC, DSC2, FGL2, GAL, H1-0, HADHA, HEXA, HPCAL4, HSPE1, IDI1, IFRD1, IL18, ITGA6, KDM7A, PAPSS2, PDGFB, RARS1, RFC1, SEMA4D, SIRT1, SMAD5, TFCP2L1, TRIB1, VAMP8
Column: 12967_2021_2834_MOESM6_ESM.txt--Unnamed_116

Genes (32): AADAT, ACOX3, ACTG1, AQP3, ATP6V1C1, BGN, CASP7, CBX1, CD46, CD48, COL4A1, ETFB, F2RL1, FAM120A, HS6ST2, HTR5A, KALRN, KLF6, MARCKS, MPG, NCAM1, OPTN, OXT, P3H1, POLD2, SH2B2, SLC1A1, STC1, TGFBR3, TLR2, TUBB2A, VWA5A
Column: 12967_2021_2834_MOESM6_ESM.txt--Unnamed_117

Genes (32): ABAT, ANXA10, BAG1, CCND2, CD48, CDK1, CHMP1A, DLC1, DRC1, DSCC1, DUT, EBP, IMMT, IRF1, KCND1, MAOB, MVD, NIN, NMT1, PECAM1, PLCL1, PPM1G, PPP1R15A, PRDM4, RAP1GAP, REEP6, SAR1B, SECTM1, SYNGR2, TALDO1, TGFBR2, VEGFC
Column: 12967_2021_2834_MOESM6_ESM.txt--Unnamed_118

Genes (32): CTNS, CTSD, CXCR6, DHRS7, DKC1, FBLN1, FOS, FRK, GNAI3, HNRNPD, HSPH1, IL15RA, IL2RG, ILF3, JAK2, MACROH2A2, MMP14, MMP7, NDUFB4, NF2, NHERF4, NUP58, PCM1, PGM2, PICK1, PLOD1, POLA1, PSMC6, PTGFR, SELP, TSPAN13, TXNIP
Column: 12967_2021_2834_MOESM6_ESM.txt--Unnamed_119

Genes (32): ADAM9, ADH5, AFF1, AGO4, ANKH, APEX1, ATP2C1, C9, CD40, CLVS1, COL15A1, COL6A3, DEPDC1, DUSP6, ETS1, FDXR, GLIPR2, MTMR10, NFE2L1, NRIP2, OLR1, PIM1, PTPRE, RALBP1, SDC2, SERBP1, SGCD, SLC16A1, SLC1A2, TYRO3, UQCR10, YTHDC1
Column: 12967_2021_2834_MOESM6_ESM.txt--Unnamed_120

Genes (32): AFF1, ARHGEF9, CCNT1, CFH, CNIH2, CPB2, CRAT, CRP, CSTF2, DCK, ELL2, ETFDH, EZR, GMPPB, GP1BA, HINT1, HMOX1, ITK, KLK10, NMT1, NSDHL, PCDH1, PLOD1, PPP2CB, PRDX5, RALA, RGS11, RHOB, RHOT2, RRM2, SMPDL3A, TRAFD1
Column: 12967_2021_2834_MOESM6_ESM.txt--Unnamed_121

Genes (32): ABCC2, ADIPOR2, ALOX15B, AREG, CDKN2C, COQ5, CPEB3, CYLD, DHCR24, DMPK, GPX4, GRM8, HLA-DRB1, IRF2, LAT2, MATN3, NAGK, NCR1, NFKB1, P2RY2, PAXIP1, PLSCR1, PRDX4, RPN1, S100A13, SLC2A1, SLIT2, SSH2, TAPBP, TFAP2C, TGFB1, ZWINT
Column: 12967_2021_2834_MOESM6_ESM.txt--Unnamed_122

Genes (32): ACSL4, ATRX, BCAM, BLVRB, BTG1, CDK1, CDKN1B, CFD, EIF4E, ERO1A, ETS2, FURIN, FYN, GBP6, GSTM1, IGSF1, KRT31, LAMA4, MAP4K1, MGLL, MYC, MYH11, MYL9, NINJ1, NSDHL, PDHX, PIGQ, PSMC4, RGS16, STRBP, TG, VDR
Column: 12967_2021_2834_MOESM6_ESM.txt--Unnamed_123

Genes (32): ACSS1, ADCYAP1, AGPAT3, BRS3, CCL19, CISH, CTH, DCT, ELP1, FBLN5, FMO1, GSR, HPRT1, JAK2, KLF3, LCP2, LIG3, MFN2, MYH9, NPC1, ODC1, PTPRJ, RAB3GAP1, RARS1, RELN, SERPINB6, SGCE, SLAMF1, SLC6A8, TCF19, TK2, ZBTB10
Column: 12967_2021_2834_MOESM6_ESM.txt--Unnamed_124

Genes (32): AIFM1, ALOX15, ASNS, BAZ2A, BGN, CALU, CASP6, CDC6, CSTF3, ENO3, EPB41, FARP1, GLA, GNAI1, HLA-G, IGF1, KCNN4, LCK, LEFTY2, NUDT11, NUP50, PDLIM5, PLA2G4A, PLPP3, PSMB10, PSME3, RAD1, SLC16A3, TKTL1, TNFSF11, USP1, WWP1
Column: 12967_2021_2834_MOESM6_ESM.txt--Unnamed_125

Paper: PMC8077736 (part 2 of 3)
